Paper: PMC9305828
Source: Rummagene, which extracts columns of genes from supplementary tables. Genes are given as human symbols even where the study used another organism, and not in the table's order.

Column: id2c00165.nxml--compound
Genes (6): C3, C7, C6, C4A, C5, C2
